Source: Rummagene, which extracts columns of genes from supplementary tables. Genes are given as human symbols even where the study used another organism, and not in the table's order.

Genes (57): MMP15 CTNNA1 VCAM1 LAMC1 COL16A1 ITGA5 CTNNB1 ITGB5 COL4A2 ITGA8 NCAM1 COL15A1 TGFBI ITGA3 MMP12 COL6A1 THBS2 COL14A1 MMP8 COL1A1 ITGB1 MMP11 COL11A1 MMP13 LAMA1 MMP16 ITGA1 COL5A1 MMP7 CTNND2 MMP10 ITGA2 COL7A1 COL6A2 ITGA7 ICAM1 COL8A1 ITGB4 CTNND1 MMP14 LAMB3 THBS3 MMP9 COL12A1 PECAM1 LAMB1 MMP3 LAMA3 ITGB2 MMP2 ITGA4 ITGB3 FN1 LAMA2 MMP1 THBS1 ITGA6
Column: v1.xml-Table_1-Symbol

Paper: PMC9300770
